Paper: PMC3307063 (part 1 of 2)
Gene lists read by software from the paper's tables and supplementary files (Rummagene). Names were converted to human gene symbols, whatever the organism studied; row order is not kept.

Column: onc2011312x4.doc-0-Unnamed_0
Caption: Click here for additional data file
Genes (7): ASPN, CTSK, FBLN1, FN1, OGN, PARVA, ZEB1

Column: onc2011312x4.doc-1-CAV1
Caption: Click here for additional data file
Genes (9): CFH, CXCL12, DCN, FHL1, NKTR, S100A6, SPARC, STC1, WFDC1

Column: onc2011312x2.xls-CAF_enriched-GENE
Caption: Click here for additional data file
Genes (450): ABCA4, ABCA5, ABCC9, ABCF2, ABHD13, ACAP3, ACOX1, ACSL3, ACSM3, ACVR1B, ACVR2B, ACYP1, ADH1B, ADNP2, ADPGK, AGBL3, AGPAT3, AKAP13, ALDH7A1, ALG10, ANGPTL1, ANKRD16, ANOS1, AP2B1, ARHGAP24, ARHGAP32, ARHGEF2, ARL5B, ARSB, ARV1, ASB14, ASPN, ATP5MC1, ATP6AP1, ATP6V1B2, ATP6V1C1, AUTS2, B3GLCT, BAALC, BCHE, BCL2L13, BEND6, BFAR, BNC2, BRIX1, BSDC1, C14orf132, C1RL, C6orf62, C7, C9orf72, C9orf78, CACUL1, CACYBP, CAMK4, CARD19, CATSPERE, CBFA2T2, CBLB, CCDC112, CCDC127, CCT4, CD36, CDC34, CDIN1, CEP57, CERK, CFAP251, CFAP298, CFAP410, CHCHD3, CHI3L2, CHRAC1, CIC, CLIC2, CNNM1, CNTRL, COG1, COL24A1, COL5A2, CPNE3, CPXM1, CRISPLD2, CRTAP, CRYGS, CTNS, CTSD, CTSK, CTSZ, CUL4B, CXCL12, CYB561D1, DACT1, DDX3X, DDX54, DHRS7, DIAPH2, DIP2A, DIS3, DPH6, DYNC2LI1, DYRK1B, DZIP1, EEF2, EID3, EIF2AK4, EIF3C, EIF3E, ELOC, EMC4, EML1, EML5, EMSY, ENAH, ENPP2, EPM2A, ESPNL, ESR1, ESYT1, ETNK2, ETV1, EVL, FAM13A, FAM168A, FAM219B, FBLN1, FBXO11, FBXO32, FCGR2A, FCHSD1, FMNL3, FN1, FOXL1, FOXO1, FRAT2, FRZB, FUBP1, GALNT16, GALNT4, GCNA, GDF11, GFRA1, GHITM, GKAP1, GLIPR1L2, GNPDA1, GNPTAB, GOLPH3L, GOPC, GOSR2, GPALPP1, GPATCH11, GPNMB, GRAMD1A, GUF1, H2AJ, H2AZ2, HAGH, HAUS1, HCFC1R1, HERPUD2, HES1, HIF1A, HIPK2, HNRNPA2B1, HOXA2, HPS1, HS2ST1, HSD17B14, HSDL1, HSPA4, HTRA2, ID2, ID4, IDE, IGDCC4, IGF1, IL17RD, INCENP, INO80C, INSR, INTS6, IRX2, ISL1, ITPRID2, JAG2, KCNE3, KCNS2, KCTD15, KDM4A, KLF15, KLF3, KLHL12, KRT85, L3HYPDH, LANCL2, LARP1B, LARP7, LCORL, LPP, LRIG2, LRP6, LRRC56, LRRK2, LTA4H, LTN1, LUC7L3, LURAP1L, LYAR, LYRM2, MAGI1, MAMLD1, MAN1A2, MAPK3, MAPT, MARCHF8, MEA1, MECOM, MED13, MGP, MICU2, MLLT3, MMP23B, MRPS34, MRS2, MT1X, MTERF4, MTHFD1, MTHFD2L, MTM1, MTURN, MYO6, N4BP2L2, NAP1L1, NCOA1, NCOA3, NDUFS1, NEDD4L, NFIX, NFX1, NHLRC2, NIPSNAP3B, NMNAT3, NNAT, NPAS3, NPHP3, NPNT, NR2F2, NRDC, NUCLEOLIN, NUDC, NUDT4, NUDT6, NUP107, OBSCN, OGN, OSMR, OTULIN, PAGR1, PAPOLA, PAPOLG, PARVA, PBX1, PCDH10, PCMTD1, PDE7B, PELO, PEX12, PEX7, PHF19, PHKA2, PHTF1, PIH1D1, PINX1, PJVK, PKIA, PLCL2, PLPBP, PLXDC2, PMEL, POLG, POLR3A, POMT2, PPFIBP2, PPID, PPM1G, PPP2R2C, PRAF2, PRELID3A, PRELP, PRKAR1B, PRKRA, PRPS2, PRSS27, PSMA1, PSORS1C1, PSPC1, PTGFRN, PTOV1, PTS, PWWP2A, RACK1, RARRES2, RARS2, RASSF4, RBIS, RBPMS, RDH13, REN, RENBP, RFTN2, RGN, RNF11, RNF135, RNF25, RPL23, RPL36A, RPL9, RRAGB, RRAGD, RRP1B, RUFY2, SACM1L, SATB2, SBSN, SCAF11, SCPEP1, SEPSECS, SEPTIN6, SERPINF1, SESTD1, SETBP1, SF3B3, SFRP4, SHISA5, SIK2, SKA2, SLC10A1, SLC16A2, SLC22A3, SLC25A16, SLC26A2, SLC35F5, SLC3A1, SLC43A2, SLC44A1, SLC7A4, SMARCA2, SMARCE1, SMC2, SMC6, SMIM8, SMPDL3A, SNRNP25, SNX24, SON, SORL1, SPIN1, SPIRE1, SPMIP4, SREK1, ST13, STAU2, STK38L, STMN2, SUSD3, SYNJ2BP, TACC1, TANC1, TATDN1, TCP10L, TEFM, TET1, TG, THRB, THSD7A, TIA1, TIGD6, TIMM50, TMC4, TMEM106B, TMEM131L, TMEM132B, TMEM18, TMEM182, TMEM242, TMEM243, TMEM35A, TMF1, TMOD1, TMTC2, TNFRSF14, TNNT1, TNRC6B, TOP3B, TRAP1, TRAPPC8, TRERF1, TSC22D1, TSLP, TSPAN9, TTC3, TTC33, TTC39C, TTL, TUBB2B, UBA1, UPF3A, UPRT, UQCRB, USP33, UTP15, UTP25, UXT, VEGFD, VIT, VPS13A, VPS18, VTI1A, WASHC4, WDR5B, WDR73, WLS, WT1, XPC, XPO7, YME1L1, ZBTB44, ZEB1, ZMAT1, ZMYM2, ZNF106, ZNF142, ZNF169, ZNF17, ZNF236, ZNF268, ZNF285, ZNF333, ZNF346, ZNF397, ZNF415, ZNF468, ZNF507, ZNF540, ZNF562, ZNF706, ZNF708, ZNF83, ZRANB3

Column: onc2011312x2.xls-CAF_enriched_unique_vs_CD90-GENE
Caption: Click here for additional data file
Genes (251): ABHD13, ACAP3, ACOX1, ACSM3, ACYP1, ADH1B, ADNP2, ALDH7A1, ALG10, ANGPTL1, ANOS1, ARHGAP24, ARL5B, ARV1, ASB14, ATP5MC1, AUTS2, B3GLCT, BCHE, BEND6, BNC2, C14orf132, C1RL, C7, C9orf72, CAMK4, CARD19, CATSPERE, CCDC112, CD36, CDIN1, CERK, CHI3L2, CNNM1, CNTRL, COL24A1, COL5A2, CPNE3, CRISPLD2, CRTAP, CRYGS, CXCL12, DACT1, DIAPH2, DIP2A, DPH6, DYNC2LI1, DYRK1B, DZIP1, EID3, EIF2AK4, EIF3C, EIF3E, ELOC, EMC4, ENAH, ENPP2, ESPNL, ETNK2, ETV1, EVL, FAM13A, FAM168A, FBLN1, FBXO32, FCGR2A, FOXO1, FRZB, GALNT4, GCNA, GDF11, GFRA1, GKAP1, GLIPR1L2, GNPDA1, GNPTAB, GPALPP1, H2AJ, H2AZ2, HAGH, HCFC1R1, HES1, HNRNPA2B1, HOXA2, HSDL1, ID2, ID4, IDE, IGDCC4, IGF1, IL17RD, INCENP, INO80C, INSR, INTS6, ISL1, JAG2, KCNE3, KCNS2, KDM4A, KLF15, KRT85, L3HYPDH, LARP7, LPP, LRIG2, LRP6, LRRK2, LTA4H, LTN1, LUC7L3, MAGI1, MAMLD1, MAPT, MARCHF8, MED13, MGP, MICU2, MLLT3, MMP23B, MRPS34, MRS2, MTERF4, MTHFD1, MTM1, MTURN, MYO6, N4BP2L2, NEDD4L, NHLRC2, NIPSNAP3B, NMNAT3, NNAT, NPAS3, NPHP3, NPNT, NR2F2, NUDT4, NUDT6, NUP107, OGN, OTULIN, PAPOLG, PBX1, PCDH10, PCMTD1, PDE7B, PEX12, PEX7, PHF19, PHKA2, PINX1, PJVK, PKIA, PLXDC2, PMEL, PPFIBP2, PPP2R2C, PRELID3A, PRKAR1B, PRPS2, PRSS27, PSORS1C1, PTGFRN, PWWP2A, RARRES2, RASSF4, RBIS, RENBP, RFTN2, RGN, RNF11, RPL23, RPL36A, RPL9, RRAGB, RRP1B, SACM1L, SBSN, SCPEP1, SEPSECS, SEPTIN6, SERPINF1, SESTD1, SETBP1, SHISA5, SIK2, SKA2, SLC10A1, SLC16A2, SLC25A16, SLC35F5, SLC3A1, SLC43A2, SLC44A1, SMARCA2, SMARCE1, SMC2, SMC6, SMIM8, SMPDL3A, SNRNP25, SNX24, SORL1, ST13, STAU2, STK38L, SUSD3, SYNJ2BP, TATDN1, TCP10L, TEFM, TET1, TG, THSD7A, TIA1, TIGD6, TMC4, TMEM106B, TMEM131L, TMEM182, TMEM242, TMEM35A, TNFRSF14, TNNT1, TRAP1, TRAPPC8, TRERF1, TSLP, TTC3, TTC39C, UBA1, USP33, VEGFD, VIT, WASHC4, WDR73, XPC, ZMAT1, ZMYM2, ZNF169, ZNF17, ZNF236, ZNF268, ZNF285, ZNF397, ZNF415, ZNF540, ZNF706, ZNF83, ZRANB3

Column: onc2011312x2.xls-CAF_enriched_CD90_shared-Gene
Caption: Click here for additional data file
Genes (199): ABCA4, ABCA5, ABCC9, ABCF2, ACSL3, ACVR1B, ACVR2B, ADPGK, AGBL3, AGPAT3, AKAP13, ANKRD16, AP2B1, ARHGAP32, ARHGEF2, ARSB, ASPN, ATP6AP1, ATP6V1B2, ATP6V1C1, BAALC, BCL2L13, BFAR, BRIX1, BSDC1, C6orf62, C9orf78, CACUL1, CACYBP, CBFA2T2, CBLB, CCDC127, CCT4, CDC34, CEP57, CFAP251, CFAP298, CFAP410, CHCHD3, CHRAC1, CIC, CLIC2, COG1, CPXM1, CTNS, CTSD, CTSK, CTSZ, CUL4B, CYB561D1, DDX3X, DDX54, DHRS7, DIS3, EEF2, EML1, EML5, EMSY, EPM2A, ESR1, ESYT1, FAM219B, FBXO11, FCHSD1, FMNL3, FN1, FOXL1, FRAT2, FUBP1, GALNT16, GHITM, GOLPH3L, GOPC, GOSR2, GPATCH11, GPNMB, GRAMD1A, GUF1, HAUS1, HERPUD2, HIF1A, HIPK2, HPS1, HS2ST1, HSD17B14, HSPA4, HTRA2, IRX2, ITPRID2, KCTD15, KLF3, KLHL12, LANCL2, LARP1B, LCORL, LRRC56, LURAP1L, LYAR, LYRM2, MAN1A2, MAPK3, MEA1, MECOM, MT1X, MTHFD2L, NAP1L1, NCOA1, NCOA3, NDUFS1, NFIX, NFX1, NRDC, NUCLEOLIN, NUDC, OBSCN, OSMR, PAGR1, PAPOLA, PARVA, PELO, PHTF1, PIH1D1, PLCL2, PLPBP, POLG, POLR3A, POMT2, PPID, PPM1G, PRAF2, PRELP, PRKRA, PSMA1, PSPC1, PTOV1, PTS, RACK1, RARS2, RBPMS, RDH13, REN, RNF135, RNF25, RRAGD, RUFY2, SATB2, SCAF11, SF3B3, SFRP4, SLC22A3, SLC26A2, SLC7A4, SON, SPIN1, SPIRE1, SPMIP4, SREK1, STMN2, TACC1, TANC1, THRB, TIMM50, TMEM132B, TMEM18, TMEM243, TMF1, TMOD1, TMTC2, TNRC6B, TOP3B, TSC22D1, TSPAN9, TTC33, TTL, TUBB2B, UPF3A, UPRT, UQCRB, UTP15, UTP25, UXT, VPS13A, VPS18, VTI1A, WDR5B, WLS, WT1, XPO7, YME1L1, ZBTB44, ZEB1, ZNF106, ZNF142, ZNF333, ZNF346, ZNF468, ZNF507, ZNF562, ZNF708

Column: onc2011312x2.xls-CAF_depleted-GENE
Caption: Click here for additional data file
Genes (269): ACACB, ACTG2, ADAMTS8, ADAP1, AHSG, ALAS1, ALDH7A1, ALDOC, AMPD3, ANLN, APEX2, ASNS, ASTE1, AURKA, BAG4, BBS7, BCCIP, BDNF, BIRC3, BRI3BP, BUB1, BUB1B, C1orf198, C20orf144, CA9, CALD1, CAV1, CCDC59, CCDC91, CCL2, CCL7, CCN2, CCNA2, CCNB1, CCNB2, CCND2, CD44, CDC20, CDC45, CDC6, CDCA2, CDCA5, CDCP1, CDKN3, CENPE, CEP55, CEP97, CES1, CFAP91, CFH, CIRBP, CKS2, COXFA4L3, CPB1, CRLF1, CSNK1G1, CST4, CTSC, CWC27, CXCL10, CXCL11, CXCL3, CXCL5, CXCL6, CXCL8, CYP21A2, CYTL1, DDAH1, DDX1, DENND1A, DEPDC1, DHX36, DIAPH3, DKK1, DLGAP5, ELP2, ENPP5, ESM1, EXO1, FAF2, FGFR4, FLII, FLVCR2, FOXM1, FRA10AC1, FZD10, GALNT15, GART, GOLGA4, GPAT3, GPC4, GTSE1, HDAC9, HGF, HILPDA, HMBOX1, HMGB2, HMGN1, HMMR, HNRNPR, HRCT1, HSD17B6, IFI44, IFI44L, IFI6, IFIH1, IFIT1, IFIT3, IGFBP7, IL27RA, IL33, IL6, INHBA, IQGAP3, ISG15, ITIH5, JAM2, KCNH2, KCNT2, KIF14, KIF16B, KIF20A, KIF23, KIF2C, KIF4A, KIFC1, KLHL22, KNL1, KNSTRN, KRT34, KRTAP1-5, LDHA, LOX, LOXL2, LRRC57, LYRM2, MAGED2, MAPK8, MARCHF4, MASP1, MATN2, MCM10, MELK, MKI67, MKLN1, MMP3, MND1, MOB1A, MPP4, MRPS10, MTAP, MX1, MX2, MYCBP, MYH11, MYOCD, NAIP, NAT1, NF1, NKTR, NOM1, NOP16, NPR3, NRG1, NSD3, NSUN6, NUF2, NUSAP1, OAS1, OAS2, OAS3, OASL, OIP5, PBK, PDE8B, PDK1, PF4V1, PGAP1, PGK1, PHB1, PHF20L1, PIK3C2A, PIK3C3, PLAU, PNMA2, POLE4, PPP4R3B, PRC1, PRG4, PROSER3, PSMC1, PSMD8, PTHLH, PTX3, QKI, RABL3, RARB, RBBP6, RDH11, RGCC, RRM2, RSAD2, RTCA, RWDD4, S100A10, S100A3, S100A6, SACK1D, SBSPON, SCG2, SERPINE1, SETD2, SGO1, SHCBP1, SKA1, SLC16A3, SLC19A1, SLC24A3, SLC25A4, SLC2A1, SLC7A5, SLPI, SND1, SPAG5, SPC25, SSH2, SST, ST7L, STARD13, STAT2, STAU1, STC1, SYN1, SYNPO, TAGLN, TFPI2, TFRC, TGFBR1, TIMP3, TK1, TLR1, TM4SF1, TMEM14B, TMEM171, TMEM200A, TMEM52B, TNC, TNFRSF11B, TOP2A, TSPAN13, TSPAN8, TTK, TUBA1B, TUBA1C, TUBB, UBE2J1, UBE2S, UHRF1, USP14, USP18, USP38, VCF1, WFDC1, WNT2, ZC3H6, ZFP82, ZNF280D, ZNF557, ZWINT

Column: onc2011312x2.xls-CAF_depleted_unique_vs_CD90-GENE
Caption: Click here for additional data file
Genes (167): ADAMTS8, ADAP1, AHSG, ALAS1, ALDOC, AMPD3, APEX2, ASNS, ASTE1, BAG4, BDNF, BIRC3, BRI3BP, BUB1, C1orf198, C20orf144, CAV1, CCDC59, CCL2, CCL7, CCN2, CCNA2, CCND2, CD44, CDC20, CDC45, CDC6, CDCA2, CDCA5, CENPE, CEP55, CEP97, CPB1, CRLF1, CSNK1G1, CST4, CTSC, CXCL10, CXCL11, CXCL3, CXCL5, CXCL6, CXCL8, CYP21A2, DDX1, DENND1A, DEPDC1, DHX36, DIAPH3, DKK1, DLGAP5, ELP2, ESM1, EXO1, FAF2, FLII, FLVCR2, FOXM1, FZD10, GALNT15, GART, GOLGA4, GPAT3, GPC4, HGF, HMBOX1, HMGB2, HMGN1, HNRNPR, HRCT1, IFI6, IGFBP7, IL33, IL6, INHBA, KIF14, KIF16B, KIF23, KIF2C, KIF4A, KIFC1, KLHL22, KNL1, KRT34, KRTAP1-5, LDHA, LOXL2, LRRC57, MAPK8, MARCHF4, MCM10, MKI67, MKLN1, MMP3, MND1, MOB1A, MPP4, MTAP, MYCBP, NOP16, NSD3, NUF2, OAS3, OIP5, PBK, PDE8B, PF4V1, PGK1, PHB1, PHF20L1, PIK3C3, PLAU, POLE4, PPP4R3B, PRG4, PROSER3, PSMC1, PSMD8, PTHLH, PTX3, QKI, RABL3, RGCC, RSAD2, RTCA, RWDD4, S100A3, S100A6, SCG2, SGO1, SHCBP1, SKA1, SLC19A1, SLC24A3, SLC25A4, SLC2A1, SLC7A5, SND1, SPAG5, SPC25, SSH2, STARD13, STAU1, STC1, SYNPO, TFPI2, TFRC, TK1, TMEM171, TMEM200A, TMEM52B, TNC, TNFRSF11B, TSPAN8, TTK, TUBA1B, TUBA1C, TUBB, UBE2J1, UBE2S, UHRF1, USP14, USP38, VCF1, ZFP82, ZNF280D, ZNF557

Column: onc2011312x2.xls-CAF_depleted_CD90_shared-GENE
Caption: Click here for additional data file
Genes (102): ACACB, ACTG2, ALDH7A1, ANLN, AURKA, BBS7, BCCIP, BUB1B, CA9, CALD1, CCDC91, CCNB1, CCNB2, CDCP1, CDKN3, CES1, CFAP91, CFH, CIRBP, CKS2, COXFA4L3, CWC27, CYTL1, DDAH1, ENPP5, FGFR4, FRA10AC1, GTSE1, HDAC9, HILPDA, HMMR, HSD17B6, IFI44, IFI44L, IFIH1, IFIT1, IFIT3, IL27RA, IQGAP3, ISG15, ITIH5, JAM2, KCNH2, KCNT2, KIF20A, KNSTRN, LOX, LYRM2, MAGED2, MASP1, MATN2, MELK, MRPS10, MX1, MX2, MYH11, MYOCD, NAIP, NAT1, NF1, NKTR, NOM1, NPR3, NRG1, NSUN6, NUSAP1, OAS1, OAS2, OASL, PDK1, PGAP1, PIK3C2A, PNMA2, PRC1, RARB, RBBP6, RDH11, RRM2, S100A10, SACK1D, SBSPON, SERPINE1, SETD2, SLC16A3, SLPI, SST, ST7L, STAT2, SYN1, TAGLN, TGFBR1, TIMP3, TLR1, TM4SF1, TMEM14B, TOP2A, TSPAN13, USP18, WFDC1, WNT2, ZC3H6, ZWINT

Column: onc2011312x2.xls-CAF_enriched_unique_RS-GENE
Caption: Click here for additional data file
Genes (324): ABCA4, ABCA5, ABCF2, ABHD13, ACVR1B, ACYP1, ADH1B, ADNP2, AGBL3, AGPAT3, AKAP13, ALG10, ANGPTL1, ANKRD16, ANOS1, AP2B1, ARHGEF2, ARSB, ATP5MC1, ATP6V1B2, ATP6V1C1, AUTS2, B3GLCT, BAALC, BCHE, BCL2L13, BEND6, BFAR, BNC2, BRIX1, C14orf132, C1RL, C6orf62, C7, C9orf72, C9orf78, CACUL1, CACYBP, CAMK4, CARD19, CATSPERE, CBFA2T2, CBLB, CCDC112, CCDC127, CCT4, CDC34, CDIN1, CEP57, CERK, CFAP298, CFAP410, CHCHD3, CHI3L2, CHRAC1, CIC, CNTRL, COG1, COL24A1, COL5A2, CPNE3, CRISPLD2, CRTAP, CTNS, CTSK, CUL4B, CYB561D1, DACT1, DDX54, DIAPH2, DIS3, DPH6, DYRK1B, DZIP1, EEF2, EID3, EIF2AK4, EIF3C, EIF3E, ELOC, EML1, EML5, ENAH, ENPP2, EPM2A, ESPNL, ETNK2, EVL, FAM13A, FAM168A, FAM219B, FBLN1, FBXO11, FBXO32, FCGR2A, FCHSD1, FMNL3, FOXL1, FOXO1, FRAT2, FRZB, FUBP1, GALNT16, GALNT4, GCNA, GDF11, GFRA1, GHITM, GKAP1, GLIPR1L2, GNPDA1, GOLPH3L, GOPC, GPALPP1, GPNMB, GRAMD1A, GUF1, H2AZ2, HAGH, HAUS1, HERPUD2, HES1, HNRNPA2B1, HOXA2, HPS1, HS2ST1, HSD17B14, HSDL1, HSPA4, HTRA2, ID2, IGDCC4, IGF1, IL17RD, INCENP, INO80C, IRX2, ISL1, ITPRID2, JAG2, KCNE3, KCNS2, KLF3, LCORL, LPP, LRIG2, LRP6, LTA4H, LTN1, LUC7L3, LYAR, LYRM2, MAGI1, MAMLD1, MAPT, MARCHF8, MEA1, MECOM, MGP, MLLT3, MMP23B, MRPS34, MRS2, MT1X, MTERF4, MTHFD1, MTHFD2L, MTM1, N4BP2L2, NAP1L1, NCOA1, NCOA3, NDUFS1, NFIX, NFX1, NMNAT3, NNAT, NPAS3, NPNT, NR2F2, NUCLEOLIN, NUDC, NUDT6, NUP107, OGN, OSMR, PAGR1, PAPOLG, PARVA, PBX1, PCDH10, PCMTD1, PDE7B, PEX12, PHF19, PIH1D1, PINX1, PJVK, PKIA, PLPBP, PMEL, POLG, POLR3A, POMT2, PPID, PPM1G, PPP2R2C, PRAF2, PRELID3A, PRELP, PRKRA, PRPS2, PRSS27, PSMA1, PSORS1C1, PSPC1, PTGFRN, PTOV1, RACK1, RARRES2, RARS2, RASSF4, RBIS, RBPMS, RDH13, REN, RENBP, RFTN2, RGN, RNF11, RPL9, RRAGB, RRAGD, RRP1B, RUFY2, SATB2, SBSN, SEPSECS, SEPTIN6, SERPINF1, SESTD1, SETBP1, SF3B3, SIK2, SKA2, SLC10A1, SLC16A2, SLC22A3, SLC25A16, SLC26A2, SLC35F5, SLC3A1, SLC44A1, SLC7A4, SMARCA2, SMC2, SNRNP25, SNX24, SORL1, SPIN1, ST13, STK38L, STMN2, SUSD3, TACC1, TANC1, TATDN1, TCP10L, TG, THRB, THSD7A, TIGD6, TIMM50, TMEM131L, TMEM182, TMEM243, TMEM35A, TMOD1, TNFRSF14, TNNT1, TNRC6B, TOP3B, TRAP1, TRERF1, TSC22D1, TSLP, TSPAN9, TTC3, TTC33, TUBB2B, UPRT, UQCRB, UTP15, UXT, VEGFD, VIT, VPS18, VTI1A, WDR5B, WDR73, WLS, WT1, XPC, XPO7, YME1L1, ZBTB44, ZEB1, ZMAT1, ZMYM2, ZNF106, ZNF142, ZNF169, ZNF17, ZNF236, ZNF268, ZNF285, ZNF333, ZNF397, ZNF415, ZNF468, ZNF540, ZNF706, ZNF708, ZNF83

Column: onc2011312x2.xls-CAF_enriched_RS_shared-GENE
Caption: Click here for additional data file
Genes (126): ABCC9, ACAP3, ACOX1, ACSL3, ACSM3, ACVR2B, ADPGK, ALDH7A1, ARHGAP24, ARHGAP32, ARL5B, ARV1, ASB14, ASPN, ATP6AP1, BSDC1, CD36, CFAP251, CLIC2, CNNM1, CPXM1, CRYGS, CTSD, CTSZ, CXCL12, DDX3X, DHRS7, DIP2A, DYNC2LI1, EMC4, EMSY, ESR1, ESYT1, ETV1, FN1, GNPTAB, GOSR2, GPATCH11, H2AJ, HCFC1R1, HIF1A, HIPK2, ID4, IDE, INSR, INTS6, KCTD15, KDM4A, KLF15, KLHL12, KRT85, L3HYPDH, LANCL2, LARP1B, LARP7, LRRC56, LRRK2, LURAP1L, MAN1A2, MAPK3, MED13, MICU2, MTURN, MYO6, NEDD4L, NHLRC2, NIPSNAP3B, NPHP3, NRDC, NUDT4, OBSCN, OTULIN, PAPOLA, PELO, PEX7, PHKA2, PHTF1, PLCL2, PLXDC2, PPFIBP2, PRKAR1B, PTS, PWWP2A, RNF135, RNF25, RPL23, RPL36A, SACM1L, SCAF11, SCPEP1, SFRP4, SHISA5, SLC43A2, SMARCE1, SMC6, SMIM8, SMPDL3A, SON, SPIRE1, SPMIP4, SREK1, STAU2, SYNJ2BP, TEFM, TET1, TIA1, TMC4, TMEM106B, TMEM132B, TMEM18, TMEM242, TMF1, TMTC2, TRAPPC8, TTC39C, TTL, UBA1, UPF3A, USP33, UTP25, VPS13A, WASHC4, ZNF346, ZNF507, ZNF562, ZRANB3

Column: onc2011312x2.xls-CAF_depleted_unique_RS-GENE
Caption: Click here for additional data file
Genes (175): ACACB, ADAP1, AHSG, ALAS1, ALDH7A1, ALDOC, AMPD3, ANLN, ASNS, ASTE1, AURKA, BAG4, BCCIP, BIRC3, BUB1, BUB1B, C1orf198, C20orf144, CA9, CCDC91, CCNA2, CCNB1, CCNB2, CDC20, CDC45, CDC6, CDCA2, CDCA5, CDCP1, CDKN3, CEP55, CEP97, CES1, CFAP91, CFH, CIRBP, CKS2, COXFA4L3, CPB1, CRLF1, CSNK1G1, CST4, CTSC, CXCL10, CXCL11, CXCL5, CXCL6, CYTL1, DDAH1, DDX1, DENND1A, DEPDC1, DHX36, DKK1, ELP2, ENPP5, FAF2, FGFR4, FLII, FOXM1, FRA10AC1, FZD10, GALNT15, GART, GPAT3, GPC4, GTSE1, HILPDA, HMMR, HNRNPR, HRCT1, HSD17B6, IFI44, IFI44L, IFIH1, IFIT1, IFIT3, IGFBP7, IL27RA, IL33, INHBA, IQGAP3, ISG15, JAM2, KCNH2, KCNT2, KIF14, KIF16B, KIF2C, KIF4A, KLHL22, KNL1, KNSTRN, KRT34, KRTAP1-5, LOX, LYRM2, MAGED2, MARCHF4, MASP1, MCM10, MELK, MKI67, MKLN1, MMP3, MND1, MPP4, MTAP, MX1, MYOCD, NAT1, NOP16, NPR3, NSUN6, NUSAP1, OAS1, OAS3, OIP5, PBK, PF4V1, PGAP1, PHB1, PHF20L1, PIK3C2A, PIK3C3, PPP4R3B, PRC1, PRG4, PSMC1, PTHLH, QKI, RARB, RDH11, RGCC, RRM2, RTCA, RWDD4, S100A10, S100A3, SACK1D, SBSPON, SCG2, SETD2, SHCBP1, SLC16A3, SLC19A1, SLC24A3, SLC2A1, SLC7A5, SLPI, SND1, SPC25, SSH2, SST, STARD13, STAT2, STC1, SYN1, TGFBR1, TLR1, TM4SF1, TMEM14B, TMEM200A, TMEM52B, TOP2A, TSPAN13, TSPAN8, TTK, TUBA1B, TUBA1C, TUBB, UBE2J1, VCF1, WNT2, ZNF557

Column: onc2011312x2.xls-CAF_depleted_RS_shared-GENE
Caption: Click here for additional data file
Genes (94): ACTG2, ADAMTS8, APEX2, BBS7, BDNF, BRI3BP, CALD1, CAV1, CCDC59, CCL2, CCL7, CCN2, CCND2, CD44, CENPE, CWC27, CXCL3, CXCL8, CYP21A2, DIAPH3, DLGAP5, ESM1, EXO1, FLVCR2, GOLGA4, HDAC9, HGF, HMBOX1, HMGB2, HMGN1, IFI6, IL6, ITIH5, KIF20A, KIF23, KIFC1, LDHA, LOXL2, LRRC57, MAPK8, MATN2, MOB1A, MRPS10, MX2, MYCBP, MYH11, NAIP, NF1, NKTR, NOM1, NRG1, NSD3, NUF2, OAS2, OASL, PDE8B, PDK1, PGK1, PLAU, PNMA2, POLE4, PROSER3, PSMD8, PTX3, RABL3, RBBP6, RSAD2, S100A6, SERPINE1, SGO1, SKA1, SLC25A4, SPAG5, ST7L, STAU1, SYNPO, TAGLN, TFPI2, TFRC, TIMP3, TK1, TMEM171, TNC, TNFRSF11B, UBE2S, UHRF1, USP14, USP18, USP38, WFDC1, ZC3H6, ZFP82, ZNF280D, ZWINT

Column: onc2011312x2.xls-enriched_CAF_CD90_RS_shared-GENE
Caption: Click here for additional data file
Genes (57): ABCC9, ACSL3, ACVR2B, ADPGK, ARHGAP32, ASPN, ATP6AP1, BSDC1, CFAP251, CLIC2, CPXM1, CTSD, CTSZ, DDX3X, DHRS7, EMSY, ESR1, ESYT1, FN1, GOSR2, GPATCH11, HIF1A, HIPK2, KCTD15, KLHL12, LANCL2, LARP1B, LRRC56, LURAP1L, MAN1A2, MAPK3, NRDC, OBSCN, PAPOLA, PELO, PHTF1, PLCL2, PTS, RNF135, RNF25, SCAF11, SFRP4, SON, SPIRE1, SPMIP4, SREK1, TMEM132B, TMEM18, TMF1, TMTC2, TTL, UPF3A, UTP25, VPS13A, ZNF346, ZNF507, ZNF562

Column: onc2011312x2.xls-depleted_CAF_CD90_RS_shared-GENE
Caption: Click here for additional data file
Genes (29): ACTG2, BBS7, CALD1, CWC27, HDAC9, ITIH5, KIF20A, MATN2, MRPS10, MX2, MYH11, NAIP, NF1, NKTR, NOM1, NRG1, OAS2, OASL, PDK1, PNMA2, RBBP6, SERPINE1, ST7L, TAGLN, TIMP3, USP18, WFDC1, ZC3H6, ZWINT

Column: onc2011312x1.xls-CAF_unique-Gene
Caption: Click here for additional data file
Genes (427): ABCA4, ABHD13, ACOX1, ACP5, ADAT2, ADPGK, ADPRH, ADRM1, AGA, AGPAT3, AKAP11, ALG10, ANKRD16, AP3D1, AP3M2, APOE, ARAF, ARHGAP20, ARID2, ARID4B, ARSB, ARV1, ASXL2, ATG10, ATP11B, ATP6V1B2, AUP1, BCL10, BFSP1, BMP2K, BRWD1, BTBD8, BTRC, C1RL, C4orf33, CACYBP, CAMK2D, CAPS2, CARD19, CATSPERE, CCDC112, CCDC170, CCDC71, CCDC93, CCT6A, CCZ1B, CD58, CDC23, CDC34, CERK, CFAP251, CFL2, CHMP4A, CHRAC1, CIAO2A, CKMT2, CLIC2, CLN8, CNOT6L, CNP, COL6A3, COQ3, CRELD2, CRISPLD2, CRTAP, CTNS, CTSA, CTSD, CTSK, CTSZ, CUL4B, CWC25, CYC1, CYCS, CYRIA, DCTN4, DCUN1D1, DELE1, DEPP1, DGKA, DIO2, DLGAP4, DMAC2L, DNAJB12, DNAJC5, DUSP10, DUSP3, DYM, DYNC2LI1, DZIP1, ECHDC3, EGR1, EIF2AK1, EIF2AK4, EIF5, EIF5A2, ELANE, ELL, ELOVL4, EPM2A, ERO1B, ESPNL, ESR1, ETV1, EVA1C, EXOC1, EXOC3L4, EXOSC2, FAM13A, FAM168A, FAM222B, FANK1, FBXO2, FBXO32, FCHSD1, FEM1B, FGF5, FILIP1L, FLCN, FMO3, FN1, FOS, GBA1, GBGT1, GCNA, GDF11, GDPD5, GGA1, GLB1L, GMPR, GNPDA1, GNPTAB, GOLGA1, GOLPH3, GOLPH3L, GOSR2, GPALPP1, GPATCH2, GRN, GSPT1, GTF2A1, GUF1, HCFC1R1, HDX, HERPUD2, HIF1AN, HIPK1, HMGXB4, HPS1, HSD17B12, HSD17B7, HSDL1, HSDL2, HSPA4, HTATIP2, IER3IP1, IFITM3, IFT57, IGF1R, ILF2, IMPDH2, INPP5B, ISOC1, JADE3, KARS1, KDM1A, KDSR, KLF3, LAMP1, LARP1B, LARP7, LETM1, LPP, LRIF1, LRP6, LRRC23, LRRC51, LRRFIP1, LRRK2, LSM2, LURAP1L, LY6E, LYAR, LYPLAL1, MAN1A1, MAN2A1, MAP1B, MAPDA, MAPK1, MAPK11, MAPRE3, MARCHF5, MARCHF8, MBD4, MBNL1, MCUB, MCUR1, MEF2B, METTL15, METTL25, METTL6, MFF, MIA3, MITF, MLH3, MMACHC, MORN4, MPC2, MPPE1, MRAS, MRPL19, MSANTD3, MSR1, MSX2, MTCH1, MTF1, MTHFD1, MTHFD1L, MTHFD2L, MTIF2, MYO5A, MYO6, N4BP2L1, NAA15, NAA25, NAA50, NADK, NAIP, NAV1, NCBP1, NCOA5, NDUFS1, NEK6, NIPSNAP3A, NLRP1, NR1H4, NUCLEOLIN, ODAD2, OPTN, OSGIN2, OTUD5, OTULIN, P4HA1, PABIR3, PAK2, PALS1, PANX1, PAPOLG, PBRM1, PBXIP1, PCBP2, PCYOX1, PDCD6, PDE4A, PDE4D, PDE4DIP, PEX7, PHF7, PHLDB2, PIH1D1, PIK3CD, PIP4P1, PJVK, PLAT, PLB1, PNN, POLG, POLR3C, POP4, POPDC3, PPIC, PPIL2, PPIL6, PPP2R3C, PPWD1, PRELP, PREP, PRKAA1, PRPF18, PRRX1, PSORS1C1, PSTK, PTGER3, PTGFR, PTS, RAB27B, RAB30, RAB35, RALBP1, RAP2A, RAPGEF2, RARRES2, RARS2, RASL11A, RBM24, RBM33, RBM39, RCOR3, REEP3, RENBP, RGPD3, RHBDD3, RIOK2, RMDN2, RNF2, RPL28, RPL31, RPL9, RRBP1, RRP36, RUFY2, RUNX1, S100A13, SATB2, SAXO4, SBSN, SCAF11, SCN1B, SEPSECS, SEPTIN8, SETBP1, SLC10A1, SLC30A1, SLC35D2, SLC35F2, SMARCA2, SMPDL3A, SND1, SNX8, SOCS6, SPATS2, SPIRE1, SPMIP4, SPRING1, SPTLC1, ST7L, STEAP2, STK40, STRADB, STT3A, SUGP2, SULT1C2, SUSD3, SYTL3, TANGO6, TAPBP, TAPT1, TAX1BP1, TBX19, TCEAL9, TCP10L, TENT5A, TEP1, TG, TIGD6, TIMM8B, TMEM123, TMEM127, TMEM144, TMEM35A, TNFRSF1A, TNFRSF6B, TOP3A, TRHDE, TRIM23, TRMT10A, TSLP, TSNARE1, TSPAN3, TSPAN31, TTC39C, TTC7B, TUSC3, TXLNB, UBE2L3, UBP1, UBR4, UGGT1, UGP2, UHRF2, UPRT, USP15, USP35, UTP15, UTP25, VCPIP1, VPS13B, VPS13D, VPS50, VTI1A, WASHC3, WASHC4, WDR26, WDR35, WDR5B, WDR73, WIZ, WLS, WNK1, XRCC4, YME1L1, YPEL5, YTHDF3, ZBTB44, ZC3H10, ZDHHC18, ZFP36, ZMIZ2, ZMYM5, ZMYM6, ZNF106, ZNF211, ZNF26, ZNF274, ZNF322, ZNF333, ZNF341, ZNF346, ZNF397, ZNF415, ZNF470, ZNF507, ZNF516, ZNF562, ZNF614, ZNF671, ZNF689

Column: onc2011312x1.xls-NPF_unique-Gene
Caption: Click here for additional data file
Genes (818): ABCA5, ABCA8, ABCB1, ABCC3, ABCD4, ABHD18, ABI2, ABT1, ACADSB, ACAP2, ACSL4, ACTR8, ACTRT3, ADAM12, ADAMTS12, ADAMTS19, ADAMTSL4, ADGRL4, AFAP1L1, AFF1, AGFG1, AGFG2, AGO1, AGO3, AHSG, AIMP1, AJUBA, AK5, AKR7A3, AKT3, ALAS1, ALDH1A1, ALDH1B1, ALDH1L2, ALDH7A1, ALKAL1, ALPK1, AMMECR1, AMN1, ANKH, ANKRD28, ANKRD29, AP1G1, AP2B1, AP4E1, APEX2, APLP2, APP, ARF3, ARF6, ARHGAP17, ARHGAP29, ARHGAP5, ARID2, ARID5B, ARL6IP4, ARL8B, ARMC5, ARSJ, ASAP1, ASB1, ASB7, ASCC3, ASNS, ASPA, ASPH, ASTE1, ATG5, ATP2C1, ATRAID, AVL9, BANK1, BCAP29, BCAP31, BCAR1, BCAT1, BCL10, BCL2L12, BCL2L13, BCLAF1, BCLAF3, BDNF, BEND6, BIRC2, BIRC3, BLTP1, BORCS6, BRI3BP, BTF3, C1GALT1, C1QTNF1, C1orf54, C20orf144, C3orf38, CAB39, CABCOCO1, CALD1, CAT, CAV1, CAV2, CCDC32, CCDC59, CCDC88A, CCDC90B, CCDC91, CCNE1, CCNJ, CCNYL1, CD44, CD46, CD55, CD9, CDC123, CDC14B, CDC14C, CDC26, CDC40, CDC6, CDCP1, CDK13, CEBPG, CENPN, CEP128, CEP43, CEP55, CEP78, CEP97, CFAP184, CFAP91, CFH, CFL1, CH25H, CHAMP1, CHML, CHRM2, CHST15, CINP, CLASP2, CLCN3, CLIP1, CLPTM1L, CLSTN1, CLTC, CMKLR2, CNIH4, CNOT9, COG2, COPB1, COPB2, COPS7A, COPS8, COTL1, COXFA4L3, CPA4, CPB1, CPEB4, CPQ, CPS1, CPZ, CREM, CSNK2A2, CST3, CST4, CSTF3, CTTNBP2, CWC27, CXCL10, CXCL11, CXCL6, CYB5R3, CYCS, CYLD, CYP20A1, CYP21A2, CYSTM1, DCBLD2, DCP2, DCUN1D3, DDAH1, DDX1, DENND1A, DERL1, DESI1, DHX33, DHX36, DIP2B, DKK1, DKK3, DMAC2L, DNAH14, DNAH5, DNAI4, DNAJB12, DNAJC13, DNAJC16, DNAJC28, DNAJC3, DNAJC5, DNMT1, DOCK5, DPH7, DPP8, DPY19L4, DSEL, DSTYK, DVL3, DYNC1LI2, DZIP3, ECE1, ECHDC1, ECM1, EEF1E1, EFEMP1, EFHC1, EGR2, EIF2AK4, EIF2B2, EIF3G, EIF5, ELMOD2, ELOVL6, ELP2, EMSY, ENAH, ENDOD1, ENTPD7, ERGIC3, ERLIN2, ESD, ESM1, F2RL2, FAF2, FANCF, FARS2, FAU, FBXO11, FBXO25, FBXO34, FECH, FGF2, FKBP14, FLAD1, FLII, FLVCR2, FNBP1, FNDC3A, FRA10AC1, FSD2, FUT8, FZD4, GALK2, GALNT10, GALNT13, GALNT15, GART, GAS2L1, GCH1, GET1, GGA2, GLB1, GLP2R, GLUD1, GNL1, GNPTAB, GNS, GOLGA4, GOSR2, GPAT3, GPATCH4, GPR155, GPR180, GRB10, GRIA3, GSKIP, GTF2F2, HAPSTR1, HDAC9, HERC5, HEXB, HGF, HGSNAT, HIBADH, HLA-A, HM13, HMBOX1, HMGN1, HNRNPDL, HNRNPK, HNRNPR, HRCT1, HROB, HSD17B12, HSD17B2, HSD17B6, HSPA14, HSPA4L, HSPA5, HSPB7, HSPB8, HSPH1, HTRA2, HYCC1, IDH3A, IDO1, IER3IP1, IFI44L, IFIH1, IFIT3, IFT54, IFT70A, IKBIP, IKBKE, IL11, IL12A, IL27RA, IL6, IMPACT, INCENP, INMT, INPPL1, IPO7, IQCE, ISG15, ISG20, ITGA4, ITGB1, ITGBL1, JADE2, JAG1, JTB, KCMF1, KCNA3, KCNJ14, KCNJ2, KCTD17, KCTD20, KDELR2, KDELR3, KDM5D, KHDRBS3, KIAA0319L, KIAA0930, KIF13A, KIF14, KIF16B, KIF2C, KIN, KLHL22, KLHL42, KLHL5, KPNA1, KPNB1, KRABD5, KRT34, KRTAP1-5, KYNU, L3HYPDH, LACTB, LAMA4, LAMC1, LAMTOR5, LARP1B, LARP4B, LBP, LBR, LDHA, LDHD, LIFR, LIN7C, LMNA, LNPEP, LPCAT3, LPGAT1, LRP10, LRP6, LRRC57, LRRCC1, LSS, LY6E, LY6G5C, LYRM2, LYRM7, MAN2A1, MAP10, MAP3K20, MAP4K3, MAP4K4, MARCHF4, MASP1, MAT2B, MATN2, MBNL2, MCM10, ME1, METTL1, MFSD8, MGST1, MIA2, MKI67, MKLN1, MKX, MLKL, MLLT3, MLXIP, MMACHC, MMP3, MMS22L, MOB1A, MOCS2, MON1A, MOSMO, MPP4, MRPL24, MRPL30, MRPL35, MRPS10, MRPS30, MSN, MSRB2, MTAP, MTUS1, MX2, MXRA7, MYCBP, MYH11, MYO1E, MYSM1, NAA15, NAA25, NAA38, NAA50, NABP2, NACC2, NADSYN1, NAPG, NAT1, NAV3, NBR1, NCBP1, NCEH1, NCLN, NCR3LG1, NDEL1, NDUFA8, NECAB1, NEK6, NEK9, NEMF, NF1, NF2, NFIC, NFKBIA, NIFK, NIN, NKTR, NLRC3, NOD1, NOL4L, NOM1, NOP16, NPC1, NPR3, NPTN, NR2C2, NR3C1, NR4A3, NRDC, NRG1, NSD3, NSRP1, NSUN2, NUCB2, NUDT18, NXF1, OAS1, OAS2, OASL, OLA1, OSGIN1, OXTR, P2RX4, P3H3, PABIR2, PAF1, PAFAH1B1, PAK1IP1, PAQR5, PASK, PAWR, PBK, PCGF3, PCGF5, PCNX2, PDCD1LG2, PDK1, PDLIM1, PDS5A, PELO, PF4V1, PFDN5, PFKFB2, PGAP6, PGPEP1, PHB1, PHB2, PHF20, PHF20L1, PHTF2, PIAS2, PIGG, PIK3C2A, PIM2, PIP4K2B, PKD1L2, PLAT, PLAU, PLCB1, PLD3, PLEKHB2, PLEKHM1, PML, PNMA2, PODNL1, POLE4, POLR1F, POLR2D, POLR3A, PPCS, PPP1R10, PPP1R3E, PPP2R3C, PPP4R3B, PPP5C, PRDX3, PRG4, PRICKLE2, PRIM2, PRKCA, PRKCI, PRMT2IP, PROCR, PROSER3, PRR11, PRRC2C, PRSS1, PRSS53, PSD3, PSMA6, PSMC1, PSMD2, PSME1, PSME3, PTCH1, PTGER3, PTGR1, PTGR3, PTHLH, PTPRJ, PUS7, PVR, PXMP4, QKI, QRICH2, R3HCC1L, RABGAP1L, RABIF, RABL3, RAD1, RAD18, RALGPS2, RASAL2, RB1, RBBP8, RBM22, RBM7, RCL1, RDH11, RDX, RECQL, REEP3, REG1B, RFFL, RGS17, RGS19, RHBDD2, RITA1, RLIG1, RMND5A, RNF141, RNF150, RNF19B, RNF213, RNF217, RNF41, RNLS, RO60, RPL3, RPL7L1, RPP30, RRP15, RSAD2, RSL1D1, RTCA, RUMY1, RWDD4, S100A3, S100A6, SAE1, SAMD9, SCAF4, SCFD2, SCO1, SCUBE3, SCYL3, SDCBP, SDHAF2, SEC23B, SEC23IP, SEC63, SENP3, SERF2, SERPINB8, SERPINE1, SETD2, SETD3, SETD7, SFT2D3, SGIP1, SGMS1, SIKE1, SIPA1L2, SKAP2, SLC12A6, SLC12A8, SLC19A1, SLC20A2, SLC22A23, SLC25A1, SLC25A15, SLC25A4, SLC27A4, SLC30A9, SLC35B3, SLC35B4, SLC35D1, SLC35G1, SLC39A11, SLC39A14, SLC45A4, SLC49A3, SLC4A7, SLC60A2, SLC66A2, SLC7A11, SLC7A9, SLF2, SMIM11, SMPDL3A, SNAP23, SND1, SNRPN, SPAG4, SPATA13, SPOCD1, SPRING1, SREK1IP1, SRFBP1, SRP68, SRPK1, SRSF1, SSH1, SSH2, SSR1, SSX2IP, ST7L, STAT1, STAT2, STAU1, STC1, STEAP3, STEEP1, STIMATE, STK10, STK17A, STK32C, STX2, STXBP4, STYX, SUGCT, SURF4, SUSD2, SUZ12, SYNPO, SYNPO2, TAGLN, TANK, TASOR, TBC1D25, TBC1D31, TBXAS1, TCEA1, TFB2M, TFIP11, TGFBI, TGFBR1, TGS1, THAP1, THBS1, THNSL1, TIAL1, TK2, TLK1, TLR1, TM7SF3, TMED5, TMEM123, TMEM138, TMEM14B, TMEM171, TMEM248, TMEM50B, TMEM52B, TMEM63B, TMLHE, TNC, TNFAIP3, TNFSF4, TOX2, TPBG, TRAF3, TRIM22, TRIM25, TRIM26, TRIM61, TRIP13, TRMT1L, TRNAU1AP, TRPA1, TSPAN5, TTC23, TTPAL, TUSC3, TXNRD1, TYMS, UACA, UAP1, UBASH3B, UBE2H, UBE2J1, UBE2V2, UBFD1, UBR5, UCN2, UFD1, UHMK1, UHRF2, ULK4, UQCRC1, USF3, USP16, USP21, USP24, USP3, USP37, USP38, USP44, USP5, UTP4, VAMP7, VAPA, VAPB, VCAM1, VCF1, VCP, VEPH1, VMA12, VPS8, VTI1A, VTI1B, VWA5A, WASHC4, WBP2, WBP4, WDFY3, WDR43, WIPF1, WIPI1, WSB2, XAF1, XPO5, YLPM1, YME1L1, YY1, ZBED8L, ZBTB20, ZC3H6, ZDHHC20, ZDHHC24, ZDHHC5, ZMPSTE24, ZNF197, ZNF214, ZNF226, ZNF24, ZNF254, ZNF506, ZNF511, ZNF544, ZNF557, ZNF582, ZNF649, ZNF680, ZNF682, ZNF707, ZNF800, ZP1, ZSCAN22, ZSWIM8
